Paper: PMC4281218
Gene lists read by software from the paper's tables and supplementary files (Rummagene). Names were converted to human gene symbols, whatever the organism studied; row order is not kept.

Column: pone.0116043.s003.docx-0-Gene
Caption: numbers of the reference SLC30s and SLC39s used in this study are shown in **S1 Table**  Gene names and accessions of reference SLC30 and SLC39 families used in this study. (DOCX)  Click here for additional data file
Genes (21): SLC30A10, SLC30A7, SLC39A7, SLC39A9, SLC30A6, SLC39A6, SLC39A3, SLC39A5, SLC30A9, SLC30A1, SLC30A4, SLC39A8, SLC39A14, SLC39A11, SLC30A8, SLC39A13, SLC39A4, SLC30A2, SLC30A5, SLC39A1, SLC39A10
